Paper: PMC12365367
Gene lists read by software from the paper's tables and supplementary files (Rummagene). Names were converted to human gene symbols, whatever the organism studied; row order is not kept.

Column: JGM-27-e70030-s001.xlsx-sTable2-gene
Genes (796): NPIPB5 CNST YWHAZ MTHFD2 PRPF38B VDAC1 CAPG EIF4G2 FAM32A DDX24 CLTB RPN1 LLPH ZCRB1 MMADHC ARHGDIA URM1 PTPN9 PPP1R12A YTHDC2 CCDC93 GOLT1B SMARCA5 RNF24 GTF2I NCBP2AS2 ANXA11 ERLEC1 MCL1 HGSNAT RNF125 GLO1 RRAGC SPTAN1 BIRC3 HELB PFDN1 SEMA4D MED10 MAP2K5 BCL9L KLF13 RHBDD1 PDSS2 ITGB3 BTF3L4 LYPLAL1 CCT2 CCSAP INPP5F SH2D1A SIPA1 CDK6 SRRM1 MLF2 SLC25A12 SLU7 METAP2 ACBD3 TIGAR ERCC6L2 DDX10 NCK1 IKZF3 LARP7 PIM1 MED4 N4BP2 PPIP5K2 PTGER2 UBE4B SNU13 EIF2AK4 ATF4 ARL6IP1 ZBTB44 ANKRD13C TCOF1 MRPL22 RPF1 PLAC8 GBP4 CCDC82 HNRNPR DGLUCY ABTB3 LEF1 GRIPAP1 QTMAN RBM17 ARHGAP5 IFNAR1 TMEM117 SAMD3 NCOA6 EMC10 MRPL14 ATP5F1C MXI1 TRAPPC4 SBF2 TRIM8 SERINC5 SGK3 GADD45A SUPT4H1 RBM4 PITPNC1 RNF13 APOL6 SELENOT BCAS2 SRPRA EIF4E3 STAT5A RNF169 CAB39 AFAP1 TASP1 PMFBP1 FKBP8 HMGCS1 ARHGAP32 JOSD1 SDHB P4HB CCNG2 SLA PHF3 PFKL AKAP19 STIM2 PNP FYRD1 CCNI U2SURP HAGH ICAM3 DNAJB9 IER5 E2F3 SETDB2 MACROH2A1 ENSA HDLBP CTCF IL4I1 RTF1 RHOG CHI3L2 CHMP2B RSRP1 TRIM58 PPP1CC SSBP4 MIER1 BLOC1S6 SMARCA2 CORO1B SRGN SF3A1 DOK2 MXD4 RUNX2 RNF126 TM9SF2 DYNC1LI1 TMEM123 COMMD1 FAAH2 VAPA DENND1B DDB1 CKAP2 BZW1 XKR6 YIPF4 UTP18 ZFP36 TMCC1 RAD21 SCMH1 HLA-DPA1 MORC3 BCL2L1 RSBN1 PIK3CB POLR2C PBRM1 FKBP1A SDCBP DHX36 PEA15 TIPRL SC5D BATF ARHGAP4 NAP1L1 IFT20 VMP1 FCGRT HOOK2 CCZ1B COMMD3 LIPA CD74 MRPS35 ARFGAP2 C9orf78 UQCRC2 PEAK1 CAPRIN1 C3orf38 COA1 CCZ1 TMEM259 RGCC TUBB1 ACAP2 RALGPS2 SGMS1 ADAM10 RBMX NSD3 DEF6 CDC40 TUBB4B EIF4G1 AP2A1 NRARP NBN SF3B1 STOM ANKUB1 YLPM1 DENND6A ITK REEP5 TFAM MCF2L2 PTPN22 DESI2 PCMTD1 MPC2 SUPT3H RFTN1 MINDY3 BORCS5 RAP2C INTS9 S1PR1 PARP14 DTNB DMTN MCPH1 EMC7 GLRX5 IDH3B GPHN TXNDC16 IFI27 TAF1D ESR2 PIK3IP1 PPP1R2 FGD3 BMPR2 DYNLT3 SOCS3 NXT1 APOL3 MB21D2 CSNK2A1 XPC EFHD2 UQCRFS1 RASSF1 PHTF2 CISD2 FAM177A1 ADARB2 TMEM50A SMARCA4 GMPR STK39 GALNT10 WDR1 ULK4 SRBD1 C5orf24 SNRPG ERGIC3 IDS NECAP2 BRI3 RNPS1 DIPK2A HSPH1 ARRDC3 ACTR10 HNRNPU LYRM4 HLA-DQB1 CASP8 EAPP SYNE2 CYTH4 TSPYL1 ASCC3 NBEAL2 UFD1 P4HA1 AIMP1 HIPK1 RNF34 ERAP2 DIP2A GABARAPL2 CSNK1G2 TREML1 DNAJB1 LNPEP CASP3 G3BP2 ZFP36L1 CCNT1 NR4A1 SOX4 NKTR PNISR PWWP2B THRAP3 NT5C3A CXXC5 SPG7 LRIG1 FDFT1 BUD31 S100A8 ZNF655 WAPL PHF10 RBKS IER2 TNFAIP8 SRP19 PTDSS1 CWC15 PAXBP1 MAGOH RNF44 HNRNPH2 EIF1AY RNPC3 CD8B ATE1 KHDRBS1 CAMLG ZDHHC17 CBL CLCN3 PSMA6 UBE2S DPP4 CHD4 TMEM9B ALG5 SRA1 XRCC6 RARS2 TRABD NFATC3 DNAJC21 DOCK9 AKAP9 ATXN10 N4BP2L1 PYHIN1 KIFAP3 L3MBTL3 FHIT USP48 IMMT DDX27 AP3S1 PLAGL2 CCDC88B SRRM2 SIAH2 CCDC174 KRAS RFC1 SCFD2 H2AZ2 DUSP2 NCOR1 EEF1D MCM9 GP6 UBAP2L MFSD6 CCT4 CNIH4 SNRPB RBM8A IFIT3 SF3B2 CLN8 BORCS7 ELOC SUB1 BRD7 CITED4 KPNA5 TMEM243 CLEC2B MKNK2 RERE PKM MRPL55 CCDC59 PSMC6 LAMTOR3 TMEM107 MAST4 CREB1 ARID5B MTFP1 MAP4 TMEM167A SDF4 DDIT4 SNRPD1 FBXO42 PBXIP1 UGGT1 STXBP5 ABCF1 PSMC4 NDUFS3 NCOA7 UBR2 UNC13D SEC22A SNED1 UGCG SNX6 P2RY10 RIGI MASTL CDC42 BPTF DICER1 GADD45B HNRNPD SYF2 MYO1G FBL MRPL47 TUBA1A DAP GNB2 LEPROTL1 NDFIP1 SKIC3 PDCD6IP ACACA FAS GK EXOC6B NBDY NDUFA6 NAB1 STRADA SNRNP200 SLC16A7 ARRDC2 CLN5 SAP18 CHMP7 RAC1 FXR1 TMEM267 SLC30A9 ATP2B1 COPB2 TESPA1 RAB11A SLC12A6 ZFAND2A ATXN1 NUP210 HSPA4 C1D LYL1 DMXL1 TUBA4A NSMCE3 PCSK7 HNRNPA3 YPEL2 NUB1 GNAS MED30 LBR MVP STXBP3 RFX3 TAOK3 DAZAP2 NDUFA9 PLEC DNAJC2 DAZAP1 NBEAL1 CCDC167 SLC20A2 ASXL2 YTHDF2 CYLD CYP20A1 SP100 LAPTM4A PEPD NCKAP1L GLUL NSUN6 NMT1 BUD23 LSM12 TSPOAP1 MRPL23 KLHL6 IQCB1 PNRC2 PRKX CLK1 GPATCH2L PRMT9 RCC2 SERBP1 ATG3 FABP5 SLIRP IL27RA RHOF KIAA1143 PTP4A2 DR1 BACC1 SON MTDH STARD7 LTAP1 SPOP SSBP2 ATP8A1 FBXO38 TBC1D2B SMAP1 TLN1 TUG1 TNFRSF1B RHBDD2 TKT MRPL13 WSB1 DHRSX TCP1 CAAP1 CCDC57 PAK2 SLC25A6 SLC30A5 NAP1L4 PFDN4 CEBPG EIF4E2 SEPTIN9 REV3L PSMA2 RAD23A SUMO1 UST PSMD6 ID2 NRBF2 RNF168 MBD4 RWDD1 MRPS10 DYNLT1 DNMT1 ACTR2 HERC5 FNBP4 ATF7IP2 PPIL4 SMC3 FLT3 MMD CRBN UBE2L3 ZNF33A SLC40A1 LGALS1 TFRC SLC30A7 TRMT10C IDH2 TMC6 ABHD18 SNRNP27 CD99 PABPC4 SUFU STAT4 SCGB3A1 CDV3 HDGF BRD1 ZBTB16 DNAJA1 EIF3M CEP192 TPK1 ST3GAL5 ADAR PSMD7 EIF5A STX8 SH3RF3 CFLAR COPB1 CHRAC1 NUP133 PRPF40A XRN2 MBTD1 LIMS1 MPRIP PMF1 PPP1R10 PTPRA PSMC2 NUP214 DCAF12 SRP72 UBE2A ANKRD10 ODC1 UBXN4 SLBP LUC7L3 CENPP CAPZA2 SGPP1 ATG7 IFIT1 PSMC1 GIGYF2 MIA3 ATP5PB ASB3 HNRNPH3 CAT API5 ATG12 HLA-DRA RBM38 NDUFV2 TLR1 HNRNPUL1 EEF2 NOP58 HERC3 SF3B6 HSP90AB1 EEIG1 ABLIM1 RHOA ADD1 FIRRM CEBPZ ATP6V1E1 GPR155 PHF5A PARL NR1H2 VPS54 IQGAP1 SVIP SESN3 STRN SELENOK C1GALT1 SLC35A3 ARHGAP12 RBM23 EPSTI1 PPIG AGPAT5 TTC33 VCP BECN1 HEMGN DSTYK ASTL ERN1 RTCB C6orf62 NONO DERL1 CHMP3 MRPL54 HADHB BLOC1S2 ACBD5 PCNP HSP90AA1 VPS51 UBB GBP2 COTL1 YEATS2 CIRBP CAMK2D SEPTIN7 FAM117B SP110 CLDND1 ARL4C R3HDM1 SLC4A7 SLC16A10 ST8SIA1 RBBP4 NCK2 YY1 HLA-DRB1 SRSF10 BBS9 CXorf38 HNRNPA0 MSN CDC5L WDPCP CCDC28A TCF20 EIF1AX TRAT1 SMARCE1 BIN1 BRD2 PAK1 TANC2 DNAJB6 EIF2S3 CEP57 GLS PNRC1 TYW1 ASB8 ROCK1 RRM1 PASK DDX5 YWHAQ LRPPRC PRDX2 TENT5C OPTN SCAMP1 ARPP19 TOMM22 ILF2 PRP4K RETREG3 PARP4 BCL6 CRIM1 PLEKHF2 LAP3 TOB1 TMOD3 GOLGA7 RAP1GDS1 CHORDC1 RBM22 UMAD1 CAST STK4 HDAC7 SNRPC MAP3K4 SNRNP40
